Paper: PMC4026718
Source: Rummagene, which extracts columns of genes from supplementary tables. Genes are given as human symbols even where the study used another organism, and not in the table's order.

Column: fimmu-05-00210.nxml--Mismatch_locus
Caption: analyzed our local cohort of patients transplanted with an unrelated single HLA-mismatched donor (a 9/**1**)  The number and percentage of patients, per mismatched locusHLA-AHLA-BHLA-CHLA-DRB1HLA-DQB1
Genes (5): HLA-A HLA-B HLA-C HLA-DQB1 HLA-DRB1
